Source: Rummagene, which extracts columns of genes from supplementary tables. Genes are given as human symbols even where the study used another organism, and not in the table's order.

Genes (5): HLA-A, CACNA1C, CXCR3, HLA-DQB1, HLA-C
Column: main.nxml--Gene_description
Caption: variants [15]. Finally we identified eight candidate variants associated with the relapse of AIP (**Table 4**)  Identified candidates of genetic variants associated with relapse of type 1 AIPHLA-AHLA-CHLA-DQB1CACNA1CCXCR3

Genes (440): TAGAP, NOD2, KCNQ1, FDXR, ITGA4, PGAM1, FTH1, CCN2, HBA2, IL10RA, SLC10A2, BCL2, MMP3, ACKR3, CSF1R, FLVCR1, ABCG8, HLA-A, PRSS2, TMPRSS6, LIN28A, FGFR2, ABL1, SMAD7, PCSK4, GNA11, SMAD4, ARPC1A, LPA, FCER1G, IL10RB, BMP6, DEFA4, MACROD2, SLC11A2, SLC46A1, EGFR, ZEB1, VMP1, CTLA4, ITGB7, MMP11, RBX1, TLR5, HLA-E, CLPTM1L, CHEK2, NEO1, CYP3A4, ITPR3, SLC23A1, ENO3, DCLRE1B, IFNG, ASH2L, GPI, DEFA5, TWSG1, SEZ6L, ULK4, JAK2, BMP4, NCR3, SLC2A1, CACNA1C, CCND2, SLC2A4, CACNA1S, HLA-DQA1, PTPRD, CCL5, ALDH2, MPL, CACNA1D, TMEM50B, IL6R, UCN, KCNA3, NFS1, ENO2, IL12A, CCR8, DPYD, ABCC2, SLC2A2, LHCGR, KDR, SRD5A2, BMPR1B, IGSF21, MTHFR, FCER1A, KIT, ENO4, SLCO1B1, RNF43, FKBP5, CD3G, FCGR2B, PC, TOP1, RASGRP1, UGT2B15, HNRNPA3, RRM1, LTF, CLNK, HNF4A, SMAD2, RUNX3, STK11, FURIN, CXCL8, EPOR, TLR4, ALDOA, CDH1, RAD23B, STEAP3, NR2F2, PFKL, ALAD, HLA-DRA, IL2, PFKM, IQGAP2, XPC, NACA, FCGR3A, HLA-B, DDB2, OGDH, TGFBR2, MST1, FCRL3, IL13, PTPN22, MTOR, CARD9, IRF4, ZNF365, IL17F, MICB, DDB1, CLDN2, HK1, IL4, IFNGR2, HK2, FTMT, CETN2, GNAS, C3, SDHC, CCR3, MSH2, MRE11, FAM3B, CACNA1B, APC, KCND3, CXCR1, HLA-DQA2, NOTCH1, FXN, ABCB7, TIMP2, ATM, RET, TNFRSF13B, PCSK5, FASLG, CACNA1A, BMPR1A, HNF4G, CD79B, SSRP1, MDH1B, HBA1, NSD2, CDKN2A, SUPT16H, FOXP2, IL10, CACNA1F, FCGR2A, NACA2, LDHB, HPX, MET, TXK, MMP13, FH, FBXW7, NFKBIL1, HMBS, FCGR3B, LDHA, ITGB1, ABCG2, RAB5A, CALCRL, CDKN2B, TIMP1, PDGFRA, IFNGR1, PDX1, FCER2, WDR82, MMP12, CTNNB1, IL1RN, TNFAIP1, NR5A2, RAD50, WDR5, CXXC1, IDH2, NR3C1, NRG3, LDHC, PKM, MGMT, CS, ULK3, SPHK2, MMP7, IL1B, SSB, TNF, CD79A, SUCLG2, HFE, VHL, TPI1, ABCB1, HLA-DRB1, SULT2A1, BCL2L11, SDHB, AKT1, EPO, NR1I2, ITPR1, VIPR1, ZBTB10, EPAS1, FGFR1, TLR1, PGAM5, FUT2, SLC15A1, HLA-C, MMP9, ALAS1, MYC, RAD51, EXOC6, CXCR2, PPARG, UROS, PTEN, SUCLG1, DMC1, HLF, DAPK1, LIN28B, ITGA5, M6PR, GCKR, EXO1, PFKP, KCNH2, TFR2, ERCC1, CCND3, SLC5A1, CPOX, HAMP, KLF5, SBF2, SLC40A1, TNFSF18, AIF1, CLCA2, RAMP1, FECH, IL31RA, CASP9, EGLN1, TGFB2, ITPR2, SHBG, ERBB2, HMOX1, ITGAE, NRAS, HRAS, CCND1, PKLR, HRG, SDHA, BMP2, SERPINH1, TLR6, CYP2C9, IL13RA1, RIPK2, RB1, PCSK7, STAT6, TARP, KMT2A, BAP1, DBP, ZKSCAN5, CYP2A6, BNIP3, IFNAR2, KCNA1, ALK, KRAS, ENO1, PRSS1, HNRNPA1, IL2RA, SNAPC4, INPP5D, P2RX3, MDH2, SRC, JAK3, MDH1, VIPR2, MLH1, PDCD4, TGFBR1, PSORS1C1, SDHD, P2RX1, CYBRD1, CCKBR, CREB5, HLA-DQB1, BCL6, NRG1, ERCC2, CHEK1, PTPN11, TP53, PCSK1, PIK3CA, SLC13A5, IL4R, TIMP4, TF, FGFR3, DEFA6, HJV, SHH, IL6, HEPH, BRCA1, TEC, CCR4, BRAF, MAFB, TFRC, NBN, FCRL5, TLR9, IREB2, CLCA1, P2RX4, FDX1, SLC25A37, PGAM4, ACO2, SMARCA4, NLRP1, FCGR1A, TNFAIP3, IL23R, PRMT6, AIF1L, IFNAR1, FUT3, PCSK2, ERBB4, LDHD, CP, FTL, BRCA2, ACO1, EZH2, SLC39A14, CASP3, PGK1, ITGB2, LCN2, BMF, GGT1, RUNX1, SMO, KMT2C, MAF, ABO, ALAS2, MMP1, ABCB11, SMARCB1, HOXD4, IL6ST, CXCR4, FUT6, ABCF1, SLC10A4, IDH1, FGFR4, FLT3, HIF1A, GDF15, CXCR3, NOS2, ITGA6, SLC2A3, ZNF652, MYCN, ATG16L1, KCNA5, HMOX2, PGAM2, TIMP3, HBB, AICDA, GNAQ, TGFB1, SMAD3, VEGFA, SLCO2A1
Column: mmc2.xls-IAD40692_23_384WellPlateDataShe-Gene_Symbol
Caption: Supplementary materialSupplementary material

Paper: PMC5600314
